Paper: PMC12678487 (part 1 of 2)
Source: Rummagene, which extracts columns of genes from supplementary tables. Genes are given as human symbols even where the study used another organism, and not in the table's order.

Column: 41598_2025_27296_MOESM1_ESM.xlsx-Supplmentary_Table_2-Supplementary_Table_2_Genes_constituing_each_module_identified_by_hdWGCNA
Genes (1935): A1BG, AAK1, AAMP, ABCF1, ABHD14B, ABHD17A, ABI3, ABLIM1, ABRACL, ACAA2, ACAP1, ACD, ACP5, ACTA2, ACTB, ACTG1, ACTN4, ACTR2, ACTR3, ADGRE5, ADH5, ADI1, ADIPOR1, ADK, ADPGK, ADRM1, ADSS2, AGO2, AGTRAP, AHCY, AHI1, AHNAK, AHSA1, AIM2, AK6, AKAP13, AKAP17A, AKAP9, AKNA, AKR1A1, AKT1, AKT2, ALDH2, ALDOA, ALG2, ALG5, ANAPC10, ANAPC11, ANAPC16, ANAPC5, ANKRD12, ANKRD28, ANKRD39, ANKZF1, ANP32A, ANXA1, ANXA11, ANXA2, ANXA2R, ANXA5, AP2M1, AP2S1, APLP2, APMAP, APOBEC3C, APOBEC3H, APOC1, APOE, APOL6, APRT, AREG, ARF5, ARF6, ARFGAP3, ARGLU1, ARHGAP15, ARHGAP18, ARHGAP4, ARHGEF1, ARHGEF7, ARID1A, ARID4A, ARID4B, ARID5B, ARL4C, ARL6IP1, ARL6IP4, ARL6IP5, ARLN, ARMCX3, ARMCX6, ARPC1B, ARPC2, ARPC3, ARPC4, ARPC5, ARPC5L, ASF1A, ASH1L, ASMTL, ASPH, ATF3, ATF6B, ATF7IP2, ATG101, ATG12, ATG2A, ATP1A1, ATP1B3, ATP2B1, ATP5F1B, ATP5F1C, ATP5F1E, ATP5IF1, ATP5MC1, ATP5MC2, ATP5MC3, ATP5ME, ATP5MF, ATP5MG, ATP5MJ, ATP5MK, ATP5PD, ATP5PF, ATP5PO, ATP6V0B, ATP6V0C, ATP6V0D1, ATP6V0E1, ATP6V0E2, ATP6V1A, ATP6V1D, ATP6V1F, ATP6V1G1, ATP8A1, ATRAID, ATXN1, ATXN2L, AUP1, AURKAIP1, AUTS2, B2M, B3GAT3, BABAM1, BABAM2, BACC1, BACH1, BAD, BAK1, BANF1, BANP, BAX, BAZ1A, BAZ1B, BBLN, BBX, BCAT1, BCKDHA, BCL11B, BDP1, BEST1, BICDL1, BIN1, BIN2, BIRC3, BLOC1S1, BLVRA, BNIP3L, BOP1, BORCS5, BPTF, BRK1, BRMS1, BSDC1, BSG, BTF3, BTG2, BUB3, BUD31, BZW1, C11orf58, C12orf57, C12orf75, C14orf119, C15orf40, C15orf61, C18orf32, C19orf25, C19orf53, C1D, C1QA, C1QB, C1QBP, C1QC, C1orf122, C1orf162, C1orf174, C1orf21, C1orf35, C1orf50, C1orf52, C1orf56, C3orf38, C5orf15, C5orf24, C6orf136, C6orf47, C6orf89, C9orf78, CAB39, CACYBP, CADM1, CALM1, CALM2, CALM3, CAMK4, CAMLG, CAND1, CANX, CAPG, CAPNS1, CAPZA2, CAPZB, CARD16, CARD19, CASP1, CASP4, CBX1, CBX3, CCAR1, CCDC107, CCDC12, CCDC124, CCDC14, CCDC167, CCDC25, CCDC32, CCDC47, CCDC66, CCDC82, CCDC85B, CCL4, CCL4L1, CCL5, CCNC, CCND2, CCND3, CCNDBP1, CCNG1, CCNH, CCNI, CCPG1, CCR5, CCR7, CCSER2, CCT2, CCT3, CCT4, CCT5, CCT6A, CCT8, CD151, CD164, CD2, CD200R1, CD28, CD2BP2, CD37, CD3D, CD3E, CD3G, CD44, CD46, CD47, CD48, CD5, CD52, CD58, CD59, CD6, CD63, CD69, CD74, CD79A, CD81, CD9, CD99, CDC26, CDC37, CDC42SE2, CDC5L, CDCA4, CDK11A, CDK12, CDK16, CDK2AP2, CDKN1B, CDKN2A, CDV3, CEBPZ, CELF1, CELF2, CENPM, CEP350, CFL1, CHCHD2, CHCHD5, CHD1, CHD3, CHIC2, CHLSN, CHMP2A, CHMP4A, CHMP5, CHORDC1, CHST12, CHST7, CHURC1, CIAO2B, CIB1, CIRBP, CISD2, CISD3, CISH, CITED2, CKLF, CKS2, CLDND1, CLEC2B, CLEC2D, CLIC1, CLK1, CLK4, CLNS1A, CLTA, CMC2, CMIP, CMSS1, CMTM7, CNBP, CNIH1, CNPY2, COA1, COA6, COMMD3, COMMD6, COMMD8, COMT, COPE, COPS4, COPS6, COPS9, COPZ1, COQ5, CORO1A, CORO1B, COX14, COX16, COX17, COX19, COX4I1, COX5A, COX5B, COX6A1, COX6B1, COX6C, COX7A2, COX7B, COX7C, COX8A, COXFA4, COXFA4L3, CRBN, CRELD2, CREM, CRIP1, CRIPT, CRYL1, CRYZL1, CSK, CSKMT, CSNK1A1, CSNK1D, CSNK1E, CSNK2B, CSRNP1, CST3, CTBP1, CTDNEP1, CTNNB1, CTR9, CTSA, CTSB, CTSC, CTSD, CTSH, CTSL, CTSW, CUTA, CWC15, CWC22, CXCL16, CXCR6, CYBA, CYBC1, CYC1, CYRIB, CYSLTR1, CYSTM1, DAD1, DAP3, DBI, DBNL, DCAF13, DCP1A, DCP1B, DCTN6, DCUN1D5, DCXR, DDAH2, DDB1, DDB2, DDI2, DDIT3, DDIT4, DDRGK1, DDT, DDX1, DDX17, DDX18, DDX39A, DDX3X, DDX3Y, DDX46, DECR1, DEF6, DEK, DENND2D, DENR, DERL2, DGUOK, DHRS7, DHX29, DHX9, DIABLO, DIAPH1, DNAAF2, DNAJA1, DNAJA2, DNAJB1, DNAJB11, DNAJB4, DNAJB6, DNAJC2, DNAJC3, DNAJC7, DNAJC8, DNASE2, DNTTIP2, DOK2, DPF2, DPM1, DPP7, DPY30, DRAM2, DRAP1, DSTN, DTX3L, DUS1L, DUSP1, DUSP10, DUSP11, DUSP23, DUSP4, DYNLL1, DYNLL2, DYNLRB1, DYNLT1, EBP, ECH1, ECHDC2, EDF1, EED, EEF1A1, EEF1B2, EEF1D, EEF1E1, EEF1G, EEF2, EEIG1, EFHD2, EGR1, EID1, EIF1, EIF1AY, EIF1B, EIF2S1, EIF2S2, EIF3A, EIF3D, EIF3E, EIF3G, EIF3H, EIF3K, EIF3L, EIF3M, EIF4A1, EIF4A2, EIF4E, EIF4EBP1, EIF4G2, EIF5, EIF5B, EIF6, ELF1, ELL2, ELOB, ELOF1, EMC10, EMC3, EMC7, EMD, EMG1, EML4, EMP3, ENO1, ENOPH1, ENSA, ENY2, EOLA2, EPN1, EPRS1, ERBIN, ERG28, ERGIC2, ERH, ERICH1, ERP29, ESCO1, ESD, ETF1, ETFA, ETFB, ETS1, EVL, EWSR1, EXOSC1, EXOSC8, EZR, FAAH2, FAAP20, FAM107B, FAM133B, FAM162A, FAM174C, FAM177A1, FAM53C, FAM89B, FAS, FAU, FBL, FBRS, FBXO3, FBXO44, FCGRT, FCMR, FDPS, FDX1, FIBP, FIS1, FKBP11, FKBP1A, FKBP1C, FKBP2, FKBP3, FKBP4, FKBP8, FLNA, FLT3LG, FMNL1, FNBP4, FNIP1, FNTA, FOS, FOSB, FOXP1, FSAF1, FTH1, FTL, FTSJ3, FUS, FXR1, FXYD5, FYB1, FYN, FYTTD1, G3BP1, GABARAP, GABARAPL1, GABARAPL2, GABPB1, GADD45GIP1, GALM, GALNT1, GALNT11, GAPDH, GAPVD1, GCC2, GDE1, GDI2, GEMIN7, GET3, GGA2, GGCT, GHITM, GID8, GIMAP5, GK, GLIPR1, GLIPR2, GLRX, GLRX2, GLRX3, GLUD1, GMCL1, GMFG, GNAI2, GNAS, GNB1, GNG10, GNG2, GNG5, GNL2, GNL3, GOLGA4, GOLGB1, GPAT4, GPATCH8, GPN1, GPR137B, GPR183, GPR65, GPS2, GPSM3, GPX1, GPX4, GRAP2, GRIPAP1, GRK2, GRSF1, GSDMD, GSPT1, GSR, GSTK1, GSTO1, GSTP1, GTF2A2, GTF2B, GTF2I, GTF3A, GTF3C6, GTPBP8, GUK1, GYG1, GYPC, GZMA, GZMB, GZMH, H1-10, H1-2, H1-3, H1-4, H2AC6, H2AJ, H2AZ1, H2AZ2, H3-3A, H3-3B, H3-5, HACD3, HACD4, HADHA, HAT1, HAUS1, HAUS3, HCST, HDAC7, HDDC2, HDGF, HDIP1, HECA, HEXA, HEXB, HGSNAT, HIF1A, HIGD1A, HIGD2A, HIKESHI, HINT1, HINT2, HMGB1, HMGB2, HMGN1, HMGN2, HMGN3, HMGN4, HMOX2, HNRNPA1, HNRNPA1L3, HNRNPA2B1, HNRNPC, HNRNPD, HNRNPF, HNRNPLL, HNRNPM, HNRNPR, HNRNPUL1, HOPX, HP1BP3, HPRT1, HSBP1, HSD17B10, HSD17B11, HSP90AA1, HSP90AB1, HSP90B1, HSPA1A, HSPA1B, HSPA5, HSPA6, HSPA8, HSPD1, HSPE1, HSPH1, HTATIP2, HTATSF1, IAH1, IARS1, ICAM3, ID2, IDH2, IDH3B, IDH3G, IDI1, IER2, IER3IP1, IFI27, IFI27L2, IFI30, IFI6, IFITM1, IFITM2, IFITM3, IFNG, IFT25, IGBP1, IGFLR1, IKBKG, IKZF1, IL21R, IL32, IL7R, ILF2, IMMT, IMP3, IMPDH2, IP6K1, IP6K2, IQGAP2, IRF7, IRF9, ISCA1, ISCU, ISG15, ISG20, ISOC2, ITGA1, ITGAL, ITGB2, ITSN2, JADE2, JAK1, JAML, JMJD6, JOSD1, JOSD2, JTB, JUN, JUNB, JUND, KCNA3, KDELR2, KDM2B, KGD4, KIF20B, KIF3A, KIF5B, KLF13, KLF2, KLF3, KLF6, KLRK1, KMT2A, KMT2E, KPNA2, KRAS, KRR1, KRT10, KRTCAP2, LAGE3, LAMTOR1, LAMTOR4, LAMTOR5, LAP3, LAPTM4A, LARS1, LASP1, LAT, LAX1, LCK, LCP1, LDHA, LDHB, LDLRAD4, LEPROTL1, LETM1, LGALS1, LIMD2, LIME1, LITAF, LMAN1, LMNB1, LPIN2, LPXN, LRCH4, LRRC59, LRRFIP2, LSM10, LSM14A, LSM2, LSM3, LSM4, LSM5, LSM6, LSM7, LSP1, LTAP1, LTB, LUC7L, LUC7L3, LY6E, LY96, LYRM4, LYSMD2, LYST, MACF1, MAEA, MAGOH, MALT1, MAN1A2, MAP1LC3A, MAP1LC3B, MAP1LC3B2, MAP2K3, MAP4, MAP4K1, MAPK1IP1L, MAPKAPK2, MAT2A, MAT2B, MATK, MATR3, MAX, MBD2, MBP, MCRIP1, MCTS1, MCUB, MDH1, MDH2, MEAF6, MED10, MED17, MED4, METAP2, METTL23, METTL26, METTL5, MGAT1, MGMT, MGST3, MIA3, MICOS10, MICOS13, MIEN1, MIER1, MIF, MIS18BP1, MKNK2, MKRN1, MLEC, MLF2, MLLT3, MLLT6, MMADHC, MOB1A, MOB2, MORF4L1, MOSPD3, MPC2, MPG, MPHOSPH8, MPLKIP, MRFAP1L1, MRNIP, MRPL11, MRPL12, MRPL14, MRPL18, MRPL22, MRPL28, MRPL32, MRPL33, MRPL36, MRPL38, MRPL41, MRPL42, MRPL47, MRPL51, MRPL53, MRPL54, MRPL55, MRPL57, MRPL9, MRPS11, MRPS12, MRPS14, MRPS15, MRPS18B, MRPS18C, MRPS21, MRPS26, MRPS34, MRPS6, MRPS7, MSL2, MSMO1, MSN, MT-ATP6, MT-ATP8, MT-CO1, MT-CO2, MT-CO3, MT-CYB, MT-ND1, MT-ND2, MT-ND3, MT-ND4, MT-ND4L, MT-ND5, MT-ND6, MT1E, MT1F, MT1X, MT2A, MTDH, MTF2, MTHFD2, MTLN, MTPN, MTRFR, MX1, MXD1, MYADM, MYDGF, MYG1, MYH9, MYL12A, MYL12B, MYL6, MYLIP, MZT1, MZT2A, N4BP2L2, NAA10, NAA15, NAA38, NAA50, NABP1, NACA, NACA2, NAMPT, NANS, NAP1L1, NAPA, NARF, NARS1, NBDY, NBEAL1, NBPF10, NCBP3, NCDN, NCK2, NCOR1, NCOR2, NCR3, NDUFA1, NDUFA11, NDUFA12, NDUFA13, NDUFA2, NDUFA3, NDUFA6, NDUFA7, NDUFA8, NDUFA9, NDUFAB1, NDUFAF3, NDUFAF4, NDUFAF8, NDUFB1, NDUFB10, NDUFB11, NDUFB2, NDUFB4, NDUFB5, NDUFB6, NDUFB7, NDUFB8, NDUFB9, NDUFC1, NDUFS4, NDUFS5, NDUFS6, NDUFS7, NDUFS8, NDUFV2, NEDD8, NELFCD, NELL2, NEMF, NFKB2, NFKBIA, NFKBIZ, NGDN, NGRN, NHLRC3, NIBAN1, NICOL1, NIFK, NINJ2, NIPBL, NKAP, NKG7, NME1, NME2, NMI, NMRAL1, NOC2L, NOL8, NOP10, NOP16, NOP2, NOP53, NOP56, NOP58, NOSIP, NPC2, NPIPB5, NPM1, NR1H2, NR3C1, NR4A1, NR4A2, NRDC, NSD1, NSMCE3, NT5C3A, NTMT1, NUBP1, NUCB1, NUCLEOLIN, NUDC, NUDT1, NUDT14, NUDT22, NUDT3, NUDT4, NUDT5, NUDT9, NUP58, NUP98, NUSAP1, NUTF2, OASL, OAT, OAZ1, OCIAD2, ODF2L, OFD1, OGA, OGFOD1, OPTN, ORAI2, ORMDL1, ORMDL2, OSBPL8, OST4, OSTC, OVCA2, OXLD1, OXNAD1, P2RY10, P2RY8, PABPC1, PABPC4, PABPN1, PACS1, PAF1, PAIP2, PAPOLA, PARK7, PARL, PARP1, PAXX, PBXIP1, PCBP2, PCID2, PCM1, PCMT1, PDCD1, PDCD4, PDCD5, PDCD6, PDCL3, PDE3B, PDE4A, PDE4B, PDE4DIP, PDHB, PDLIM2, PDXDC1, PDZD11, PEDS1, PET100, PEX39, PFDN2, PFDN4, PFDN5, PFN1, PGAM1, PGD, PGK1, PGLS, PHAX, PHB1, PHF14, PHF20, PHF20L1, PHF3, PHF5A, PHIP, PHLDA1, PHPT1, PHTF1, PHYH, PIK3R1, PILRA, PILRB, PIN1, PIP4K2A, PITHD1, PKIA, PKM, PLAAT3, PLAAT4, PLEKHA3, PLEKHF1, PLGRKT, PLK3, PLPP5, PLXND1, PMEPA1, PMF1, PMVK, PNISR, PNKD, PNKP, PNN, PNPLA2, PNRC2, POLD4, POLE4, POLR1D, POLR1H, POLR2A, POLR2F, POLR2G, POLR2I, POLR2J3, POLR2K, POLR2L, POLR3E, POLR3GL, POMP, PPA1, PPDPF, PPHLN1, PPIA, PPIB, PPID, PPIG, PPM1G, PPP1CA, PPP1R12A, PPP1R15A, PPP1R16B, PPP1R18, PPP1R7, PPP2R3C, PPP2R5C, PPP4C, PPP4R3A, PPP4R3B, PPT1, PQBP1, PRDM1, PRDX1, PRDX2, PRDX5, PRDX6, PRELID1, PRELID3B, PREX1, PRKCB, PRMT1, PRMT2, PRMT9, PRPF38A, PRPF38B, PRPF40A, PRPF8, PRR13, PRR5L, PRRC2A, PRRC2C, PSENEN, PSMA1, PSMA2, PSMA3, PSMA4, PSMA5, PSMA6, PSMA7, PSMB1, PSMB10, PSMB2, PSMB3, PSMB5, PSMB6, PSMB7, PSMB8, PSMB9, PSMC1, PSMC2, PSMC3, PSMC4, PSMC5, PSMC6, PSMD11, PSMD12, PSMD2, PSMD4, PSMD6, PSMD7, PSMD8, PSMD9, PSME1, PSME2, PSMG2, PTBP1, PTBP3, PTEN, PTGES3, PTMA, PTP4A2, PTPN6, PTPN7, PTPRC, PTPRCAP, PTRH1, PTRHD1, PTTG1, PUF60, PUM1, PVRIG, PWP1, PYCARD, PYCR2, PYHIN1, PYURF, RAB11A, RAB18, RAB1A, RAB24, RAB2A, RAB5C, RAB5IF, RAB7A, RABAC1, RABEP1, RACK1, RAD21, RAD9A, RAF1, RALA, RALBP1, RALGAPA1, RAMAC, RAN, RANBP1, RANBP2, RANGAP1, RAP1B, RAPGEF6, RARS1, RASSF5, RB1CC1, RBBP7, RBBP8, RBCK1, RBIS, RBM17, RBM23, RBM25, RBM34, RBM4, RBM6, RBM8A, RBMX, RBPJ, RBX1, RC3H1, RCE1, RDH11, REEP5, REL, RELB, RER1, RESF1, REST, RETREG3, REX1BD, REXO2, RFTN1, RFXANK, RGL4, RGS1, RGS19, RGS2, RHOB, RHOC, RHOG, RIF1, RMP24, RNASEH2B, RNASEH2C, RNASEK, RNASET2, RNF149, RNF181, RNF19A, RNF7, RNH1, ROCK1, ROMO1, RPA2, RPA3, RPIA, RPL10, RPL10A, RPL11, RPL12, RPL13, RPL13A, RPL14, RPL15, RPL18, RPL18A, RPL19, RPL22, RPL22L1, RPL23, RPL23A, RPL24, RPL26, RPL27A, RPL28, RPL29, RPL3, RPL30, RPL31, RPL32, RPL34, RPL35, RPL35A, RPL36, RPL36A, RPL36AL, RPL37, RPL39, RPL41, RPL5, RPL6, RPL7A, RPL7L1, RPL8, RPLP0, RPLP1, RPLP2, RPN1, RPP25L, RPS10, RPS11, RPS12, RPS13, RPS14, RPS15, RPS15A, RPS16, RPS17, RPS18, RPS19, RPS19BP1, RPS2, RPS20, RPS21, RPS23, RPS24, RPS25, RPS26, RPS27, RPS27A, RPS27L, RPS28, RPS3, RPS3A, RPS4X, RPS4Y1, RPS5, RPS7, RPS8, RPS9, RPSA, RPSA2, RRAGA, RRAGC, RRBP1, RRP1B, RSBN1L, RSF1, RSL24D1, RSRC2, RSRP1, RTF1, RTN3, RTRAF, RUNX3, S100A10, S100A11, S100A4, S100A6, S100A8, S100A9, SAFB2, SAMHD1, SAP18, SAR1B, SARAF, SARNP, SATB1, SBNO1, SCAF11, SCAND1, SCML4, SCO2, SCP2, SDAD1, SDF2L1, SDF4, SDHAF2, SEC11C, SEC13, SEC31A, SEC61B, SEC61G, SEC62, SELENOH, SELENOK, SELENOM, SELENOW, SENP5, SERF2, SERP1, SERPINA1, SERPINB1, SET, SETD2, SETD5, SF3A1, SF3A2, SF3A3, SF3B4, SF3B6, SFT2D1, SGF29, SGK1, SH2D2A, SH3BGRL, SH3BGRL3, SH3BP1, SH3YL1, SHFL, SIGIRR, SIRAL2, SIRPG, SIRT2, SIRT7, SIT1, SIVA1, SKAP1, SKI, SKIC8, SKP1, SLA2, SLAMF6, SLBP, SLC16A7, SLC1A4, SLC25A3, SLC25A5, SLC25A6, SLC2A3, SLC38A1, SLC39A7, SLC3A2, SLC52A2, SLC5A3, SLC66A3, SLC71A1, SLC7A5, SLFN12L, SLFN5, SLIRP, SLTM, SLU7, SMARCA5, SMC2, SMC3, SMC4, SMC5, SMCHD1, SMDT1, SMIM10L1, SMIM12, SMIM19, SMIM26, SMIM29, SMPD4, SNAP47, SNRNP200, SNRNP40, SNRNP70, SNRPB, SNRPB2, SNRPD1, SNRPD2, SNRPD3, SNRPE, SNRPG, SNRPN, SNU13, SNURF, SNW1, SNX3, SNX6, SNX9, SOCS1, SOCS3, SOD1, SON, SOS1, SOX4, SP100, SP110, SPAG7, SPAG9, SPCS1, SPCS2, SPN, SPNS1, SPOCK2, SPOP, SPP1, SPPL2A, SPSB3, SPTAN1, SQSTM1, SREK1, SRGN, SRI, SRP14, SRP19, SRP9, SRPRA, SRPRB, SRRT, SRSF10, SRSF2, SRSF3, SRSF4, SRSF5, SRSF7, SS18L2, SSB, SSBP1, SSNA1, SSR2, SSR4, ST13, STAM, STAT3, STAT4, STAT5A, STAT5B, STAU1, STIP1, STK16, STK24, STK4, STMN1, STMP1, STOML2, STRAP, STUB1, STX10, STX5, STX8, STXBP2, STXBP3, SUB1, SUCLG2, SUGT1, SUMF2, SUMO1, SUMO2, SUMO3, SUN2, SUPT3H, SUPT4H1, SURF1, SURF2, SURF4, SUSD3, SUSD6, SYAP1, SYF2, SYT11, SYTL1, SYTL3, SYVN1, TADA3, TAF10, TAF3, TAGAP, TALDO1, TAP1, TAP2, TAX1BP1, TAX1BP3, TBC1D10C, TBC1D15, TBCA, TBCB, TBPL1, TCEAL8, TCIRG1, TCOF1, TDG, TECR, TENT5C, TERF1, TERF2IP, TEX264, TFG, TFPT, TGFB1, TGFBR2, TGIF1, THAP11, THAP7, THOC3, THRAP3, THUMPD1, THYN1, TIAL1, TIGIT, TIMCC, TIMM13, TIMM17A, TIMM17B, TIMP1, TINF2, TLE5, TLK1, TLNRD1, TM9SF1, TMA16, TMA7, TMBIM4, TMBIM6, TMED2, TMED3, TMED5, TMED9, TMEM107, TMEM120B, TMEM126A, TMEM134, TMEM147, TMEM14A, TMEM14B, TMEM14C, TMEM156, TMEM160, TMEM165, TMEM183A, TMEM208, TMEM219, TMEM223, TMEM243, TMEM245, TMEM256, TMEM258, TMEM259, TMEM35B, TMEM39A, TMEM50A, TMEM59, TMEM60, TMEM70, TMF1, TMSB10, TMSB4X, TMX1, TNF, TNFRSF1B, TNFSF10, TNFSF9, TNIP1, TOB2, TOM1, TOMM5, TOMM6, TOP2B, TOR2A, TOX4, TPD52L2, TPI1, TPR, TPST2, TPT1, TRADD, TRAF3IP3, TRAF4, TRAPPC1, TRAPPC2L, TRAPPC5, TRAPPC6A, TRAT1, TRIM13, TRIR, TRMT10C, TRMT112, TRNT1, TRPC4AP, TSC22D1, TSC22D3, TSEN34, TSFM, TSG101, TSHZ2, TSLIG1, TSPAN5, TSPO, TSSC4, TSTD1, TTC19, TUBA1A, TUBA1B, TUBB4B, TUFM, TUG1, TUSC2, TXN, TXNDC17, TXNDC9, TXNIP, TXNL1, TXNRD1, TYMP, U2AF1, U2AF1L4, U2AF2, UBA52, UBA6, UBALD1, UBALD2, UBB, UBC, UBE2A, UBE2B, UBE2D1, UBE2D2, UBE2D3, UBE2I, UBE2K, UBE2N, UBE2Q1, UBE2R2, UBE2V1, UBE2V2, UBE3A, UBL5, UBXN1, UBXN4, UCHL3, UCP2, UFC1, UQCC3, UQCC4, UQCR10, UQCR11, UQCRB, UQCRC2, UQCRFS1, UQCRH, UQCRHL, UQCRQ, USE1, USP1, USP16, USP36, USP48, USP8, UTP11, UTP18, UTY, VAMP2, VAMP5, VAMP7, VAMP8, VAPA, VBP1, VDAC1, VDAC2, VDAC3, VGLL4, VKORC1, VPS28, VPS29, VPS37B, VPS4B, VRK1, VSIR, WAC, WAPL, WASF2, WBP1, WDR33, WDR54, WDR82, WDR83OS, WHAMM, WTAP, XAB2, XAF1, XCL1, XCL2, XPC, XRCC5, XRCC6, YBX1, YBX3, YIPF3, YIPF5, YME1L1, YPEL5, YTHDC1, YWHAB, YWHAE, YY1, ZAP70, ZBED11, ZBTB1, ZBTB35, ZBTB38, ZBTB7A, ZC3H12D, ZC3H18, ZC3HAV1, ZCCHC17, ZCRB1, ZDHHC12, ZFAND5, ZFAND6, ZFP36, ZGPAT, ZMYM2, ZNF106, ZNF146, ZNF148, ZNF207, ZNF22, ZNF224, ZNF292, ZNF428, ZNF581, ZNF638, ZNF683, ZNF688, ZNF706, ZNF90, ZNHIT1, ZPR1

Column: 41598_2025_27296_MOESM1_ESM.xlsx-Supplmentary_Table_3-Supplementary_Table_3_Detailed_gene_lists_from_XGBoost-refined_hdWGCNA_for_each_downstream_task
Genes (242): ABI3, ACAA2, ACTR3, AHCY, AHI1, AIM2, AMD1, ANXA2R, APOC1, ARID1A, ARPC1B, ARPC3, ARPC5, ATF6B, ATP1A1, ATP6V0D1, ATP6V0E1, AUTS2, BAD, BAK1, BTG2, BZW1, C12orf75, C15orf61, C18orf32, C1QA, C1orf174, C3orf38, CACYBP, CCDC167, CCL3, CCND2, CCND3, CCR7, CD58, CD63, CD81, CDKN1B, CDKN2A, CDV3, CELF2, CFAP97, CHCHD2, CHMP5, CIRBP, CISH, CMSS1, CNBP, CNIH1, COQ9, COX16, COX5B, COX6C, COXFA4L3, CREM, CSRNP1, CSRP1, CST3, CYFIP2, DCAF13, DCTN6, DDB2, DHX36, DIAPH1, DNAJA1, DNAJB6, DPM1, DUSP1, DYNLRB1, ECH1, EGR1, EID1, EIF3E, EIF3F, EIF3L, EIF4EBP1, EMC7, ENO1, ENTPD1, FAAH2, FAM107B, FAM177A1, FCGRT, FDPS, FKBP4, FLT3LG, FOXO1, FTL, FYN, GABPB1, GALT, GBP5, GSPT1, GSR, GSTO1, GTF2H5, GTF3C6, GZMA, GZMH, HDGF, HECA, HINT1, HMOX2, HNRNPC, HSD17B11, HSPA1A, HSPA1B, HTATIP2, IFI6, IFITM1, IFNG, IFRD1, IGFLR1, ISCU, ITGAE, JMJD6, JOSD1, KAT2B, KCNA3, KIAA0319L, KLF2, KLRD1, KPNA2, MAN1A2, MATK, MOSPD3, MPHOSPH10, MRPL18, MRPL22, MRPL57, MRPS11, MX1, MXD1, NAA50, NCR3, NDUFA12, NDUFB8, NDUFS2, NIPBL, NOL7, OAS2, PCMT1, PDCD10, PDE3B, PET100, PFDN2, PFDN4, PIGBOS1, PIK3R1, PIP4K2A, PLGRKT, PLPP5, POLR2L, PPIG, PPP1R12A, PRELID3B, PSMB9, PTBP3, PYCR2, RAB11A, RACK1, RANBP1, RASSF5, RB1CC1, RBM23, RGS10, RHEB, RHOB, RIF1, RNF115, RPL22, RPLP1, RPS12, RPS23, RPS27, RPS27L, RPS4X, SARAF, SARNP, SCAND1, SEC61G, SERPINA1, SET, SGK1, SH2D2A, SH3BGRL, SH3BP1, SIGIRR, SKP1, SLC25A5, SLC7A5, SNAP47, SNURF, SNW1, SOCS1, SPCS2, SRPK2, SRSF5, SSB, SSR4, ST13, ST6GAL1, STMN1, STUB1, STX5, STXBP2, SUCLG2, SUMO1, SUPT3H, SUSD3, SUSD6, TCF25, TESC, TEX264, TMC6, TMEM14A, TMEM14B, TMEM165, TMEM245, TMEM59, TNFSF9, TOB2, TOP2B, TPD52L2, TPT1, TRAPPC4, TRAPPC6A, TSC22D3, TSHZ2, TUBB4B, TXNDC15, UBE2A, UBE2Q1, UBE2R2, UBE2S, UTY, VDAC3, WNK1, XCL2, XRCC6, ZC3H12D, ZFAND6

Column: 41598_2025_27296_MOESM1_ESM.xlsx-Supplmentary_Table_3-Unnamed_1
Genes (234): AAMP, ACTR2, ADD1, AGTRAP, ALDH2, AP2S1, APOBEC3C, APRT, ARID4A, ASMTL, ATF3, ATF6B, AURKAIP1, B2M, BABAM1, BAD, BAX, BBX, BLOC1S2, BTG2, BTG3, BUB3, C12orf75, C18orf32, C1orf56, C6orf62, CAB39, CACYBP, CALM3, CAP1, CAPNS1, CARD16, CARHSP1, CASP1, CCDC107, CD200R1, CD44, CD9, CHIC2, CHMP2A, CHMP5, CKLF, CLEC2B, COQ9, COX6B1, COX6C, CRIP1, CSK, CST3, CTBP1, CTDNEP1, CTSD, CXCL16, DDB2, DDIT4, DDX24, DNAJB6, DPM1, DYNLL2, DYNLRB1, EED, EEF1D, EFHD2, EIF3H, EIF3K, ELOF1, ERH, FDPS, FIS1, FKBP11, FKBP4, FKBP8, FTL, GADD45B, GBP5, GGA1, GTF2B, GYPC, HACD4, HCST, HDGF, HGSNAT, HMGN2, HMOX2, HNRNPF, HNRNPUL1, HOPX, HP1BP3, HSP90AA1, HSP90B1, HSPA1A, HSPA5, IER3IP1, IFI27, IFI27L2, KIAA0319L, KIF20B, LAP3, LASP1, LDHB, LMNB1, LPIN2, LSM8, LY6E, MAP1LC3B2, MATK, MED10, MGST3, MIS18BP1, MKNK2, MRPL47, MRPS12, MRPS21, MX1, MXD1, MYL6, NACA2, NAMPT, NAP1L1, NAPA, NAPRT, NCDN, NCOR1, NDUFA3, NDUFB5, NDUFS6, NDUFV2, NICOL1, NMI, NOL7, NOP2, NR1H2, NUDC, NUDT16L1, OAZ1, PAGR1, PAPOLA, PARK7, PBXIP1, PCBD1, PDIA6, PFDN2, PFN1, PIGBOS1, PLGRKT, PNKD, POLD4, POLR2F, POLR2J, POLR3E, PPP4R3B, PRR5L, PSMA6, PSMB1, PSMC4, PSMC5, PTGES3, PTP4A2, PYCARD, RAB18, RALA, RANGAP1, RBBP8, RBM23, RBM34, RBM42, RHOB, RHOG, RNASEH2C, RNF149, RNF19A, ROMO1, RPL30, RPL34, RPL37, RPN1, RPS13, RPS2, SEC61B, SERPINA1, SERPINB1, SERTAD1, SF3A2, SH2D2A, SIRAL2, SKP1, SLBP, SLC25A3, SLC25A6, SMC3, SMIM10L1, SMIM19, SNRPD1, SNRPD2, SNRPE, SNU13, SNURF, SPP1, SRP19, SSR4, ST6GAL1, STAT5B, STIP1, STK24, STK4, STUB1, TAP2, TAX1BP1, TFPT, TGIF1, THOC3, TIMM17A, TMEM167A, TMEM39A, TMEM50A, TPD52L2, TPI1, TPR, TPST2, TRAPPC6A, TSPO, TSTD1, TVP23B, U2AF1L4, UBE2L3, UBE2S, UQCR11, VKORC1, WAPL, WDR54, WNK1, YWHAG, ZBTB7A, ZNF90

Column: 41598_2025_27296_MOESM1_ESM.xlsx-Supplmentary_Table_3-Unnamed_2
Genes (251): AHI1, AIM2, AKIRIN2, AP1S1, AP2M1, APOE, APOL6, ARF5, ARPC5L, ATF7IP2, ATG101, ATP1A1, ATP6V0B, ATP6V0E2, ATP6V1F, AUTS2, B3GAT3, BANP, BAX, BBX, BCKDHA, BEST1, BIN1, BIRC3, BRK1, BTG2, BUB3, C1QBP, C1orf174, CAMK4, CAP1, CARD19, CCR7, CCT2, CCT3, CCT4, CD2BP2, CD58, CD6, CD81, CDC123, CDC40, CDK11A, CDK2AP2, CDKN2A, CELF2, CISH, CKLF, CMSS1, COA6, COMMD4, COMT, COPS6, CORO1A, COX7A2, COX8A, CST7, CTSD, CYBA, CYSTM1, DDAH2, DDIT3, DGUOK, DNAJB1, DNAJC8, DPM1, DPY30, DRAP1, DTX3L, DUSP1, DUSP10, DUSP23, DYNLL2, ECHDC2, ECHS1, EED, EIF1B, EIF3I, EIF3K, EIF3M, EIF4EBP1, EIF5, ETS1, FAM177A1, FCGRT, FCMR, FKBP4, FOS, FTL, FYN, GBP5, GIMAP5, GNAS, GNB1, GNG10, GNG5, GPR137B, GPS2, GRAP2, GSTO1, GUK1, HCST, HDGF, HMGN4, HSD17B11, HSPE1, HTATIP2, IK, ILF2, ISG20, JOSD1, KCNA3, KIF20B, KLF2, KLF6, KLRD1, KMT2E, LGALS1, LIMD2, LSM8, MAF, MAGOH, MAP4, MAPKAPK2, MATK, MBD2, MDFIC, MEAF6, MPC2, MRPL18, MRPL47, MRPL51, MRPS11, MRPS6, MYL12A, NAPA, NAPRT, NDUFA8, NDUFAB1, NDUFB6, NDUFS5, NFATC2, NFKB2, NINJ2, NOL7, NOP16, NOP58, NT5C3A, NUCB1, NUDC, NUDT5, PAGR1, PDCD10, PDE4B, PDIA6, PFDN2, PFDN4, PGK1, PIN1, PNPLA2, POLR2G, POLR2L, POLR3GL, PPA1, PPIB, PPIH, PPP1R18, PPP4C, PRDX5, PRKCB, PSMB8, PSMB9, PSMD6, PSMD9, PSME1, PSME2, PYCARD, PYCR2, RAB1A, RAB24, RALA, REL, RER1, RGS10, RNASEH2C, RNF181, RPA3, RPN1, RPS20, RTN3, RUNX3, RWDD1, SAT1, SDCBP, SDHAF2, SF3B5, SF3B6, SFT2D1, SGK1, SLAMF7, SLC25A45, SLC2A3, SNRNP40, SNU13, SNX3, SPAG7, SRI, SRPRA, SRRT, ST13, STMN1, STRAP, SUPT3H, SURF4, TAGAP, TANK, TAP1, TAP2, TAX1BP3, TESC, TGFB1, TGOLN2, TMEM120B, TMEM134, TMEM14A, TMEM160, TMSB10, TNIP1, TOB2, TRAPPC5, TRMT112, TSPAN5, TXNIP, UBC, UBE2I, UBE2L3, UBE2S, UBL5, UPF3B, VDAC2, VDAC3, VPS28, WAC, WDR54, YBX3, ZBTB38, ZCCHC17, ZFAND2A, ZFP36, ZNF706, ZNG1E

Column: 41598_2025_27296_MOESM1_ESM.xlsx-Supplmentary_Table_3-Unnamed_3
Genes (247): ADNP, AHCY, AHSA1, AKIRIN2, AP2M1, AP2S1, APLP2, APMAP, APOBEC3C, APOBEC3H, APOL6, ASMTL, ATP1A1, ATP1B3, ATP6V0E1, ATP6V0E2, ATP6V1F, ATRAID, AUTS2, BAD, BAK1, BIRC3, BUB3, C12orf57, C14orf119, C18orf32, C1QBP, C1orf174, C1orf56, C6orf89, CALM3, CAPG, CCDC124, CCL5, CCND2, CD5, CD6, CD63, CD74, CD9, CDV3, CHMP2A, CISH, CMTM7, COPS6, COXFA4, CRELD2, CSRNP1, CST7, CTSD, CTSW, CUTA, CYB5A, CYFIP2, DCAF13, DDAH2, DDB2, DDIT4, DNAJA1, DNAJB6, DOK2, DPM1, DRAM2, DUSP4, DYNLRB1, ECH1, ECHS1, EDF1, EEF1D, EIF1B, EIF3E, EIF3H, EIF3I, EIF4EBP1, EIF5, EIF6, ELF1, ENO1, FAM107B, FAM177A1, FCGRT, FDX1, FKBP4, FOXO1, FYN, GADD45B, GLIPR2, GNAS, GPAT4, GSR, GSTO1, GYG1, GZMA, GZMH, HDAC7, HECA, HGSNAT, HMGB2, HNRNPA1, HNRNPUL1, HSP90AA1, HSP90B1, HTATIP2, IAH1, IFI30, IFITM1, IFNG, IL2RG, IL32, IMPDH2, IQGAP2, ISCU, ISG20, ITGAE, JMJD6, KLRD1, KMT2E, LAP3, LCK, LETM1, LMNB1, LUC7L, LYSMD2, MATK, MBD2, MDH1, MEAF6, METTL23, MLLT3, MOSPD3, MRPS21, MRPS6, MSL1, MYL12A, MYLIP, NCK2, NCR3, NDUFA1, NDUFAB1, NDUFV2, NFATC2, NFKB2, NKG7, NR4A2, NSMCE3, NUDT14, NUDT16L1, OASL, PABPC1, PACS1, PCM1, PDE4A, PGAM1, PKM, PMEPA1, PNKD, POLR3E, PPIB, PPP1R15A, PQBP1, PRDM1, PRDX5, PRMT1, PRR5L, PSMA7, PSMB1, PSMB6, PSMB9, PSME1, PSME2, PTTG1, PYHIN1, RAN, RB1CC1, RBBP8, RBM23, RBX1, RHOB, RILPL2, RNF181, ROMO1, RPL22L1, RPL30, RPL36AL, SATB1, SCAND1, SDF2L1, SEC11C, SERPINA1, SERPINB1, SERPINB6, SERTAD1, SF3B4, SGK1, SH3BGRL3, SIRPG, SIT1, SLA2, SLBP, SLC1A4, SLC25A5, SLC39A7, SMIM19, SNAP47, SNRPD1, SPAG7, SQSTM1, SRI, ST6GAL1, STARD3NL, STAT5B, STAU1, STIP1, SUN2, SUPT3H, SUSD3, SYVN1, TANK, TBPL1, TCIRG1, TMA7, TMEM14C, TMEM243, TMSB10, TNFSF9, TNIP1, TPD52L2, TPI1, TPST2, TRAPPC6A, TXNDC9, TXNL1, UBE2Q1, UBE2S, UBXN1, UQCRHL, VAMP8, VDAC2, WAC, WDR54, YWHAB, YWHAZ, ZBTB38, ZFP36, ZNF683, ZNF688, ZNF90

Column: 41598_2025_27296_MOESM1_ESM.xlsx-Supplmentary_Table_3-Unnamed_4
Genes (196): AAMP, ABHD14B, AHCY, AIM2, APOL6, ARF4, ARF5, BAD, BAK1, BAX, BIN1, BNIP3L, CASP1, CCL3, CCND2, CD9, CEBPZOS, CHCHD5, CHMP2A, CISH, CKS2, CNIH1, CREM, CRIP1, CSRNP1, CST3, CTSW, CUTA, CYC1, CYSTM1, DDAH2, DDB2, DEF6, DHX36, DNAJA1, DNAJB4, DPM1, DPM3, DTX3L, DUSP4, DYNLRB1, ECHS1, EEF1A1, EFHD2, EIF5B, EIF6, EMC7, ENO1, ESD, ETFB, FBXO44, FCGRT, FDX1, FKBP1C, FKBP4, FTL, FXYD5, FYN, GABARAP, GABARAPL2, GLRX, GMFG, GNAS, GNB1, GSTO1, GTF2A2, GZMA, GZMH, HP1BP3, HSPA8, HSPH1, IER3IP1, IFI27, IFITM1, IFITM2, IFNG, IL32, IQGAP2, ITGAE, ITGAL, KAT2B, KIAA0319L, KLRD1, LAGE3, LAP3, LASP1, LEPROTL1, LETM1, LY6E, MIEN1, MKNK2, MRPL47, MRPS18C, MRPS21, MYLIP, NCK2, NDUFA6, NDUFAB1, NDUFB5, NFATC2, NINJ2, NOSIP, NPC2, NR3C1, NT5C3A, NUDC, PDE4A, PFDN4, PGK1, PHF5A, PLGRKT, PMAIP1, PMEPA1, PNKD, POLE4, POLR2J, PPA1, PPDPF, PQBP1, PRDX5, PRDX6, PSMA1, PSMA4, PSMA5, PSME1, PSME2, PTGES3, PTP4A2, PTTG1, RAB5C, RER1, REXO2, RGS19, RNF115, ROMO1, RPL22L1, RPL23, RPL28, RPL3, RPS20, RPS21, RPS27, RSF1, SCAND1, SCP2, SERPINB1, SET, SH3BP1, SLBP, SLC25A3, SLC25A5, SLC5A3, SNX3, SNX9, SP100, SRI, ST6GAL1, STAT5A, STAU1, STMN1, SYTL1, TAF10, TBCB, TCIRG1, TGIF1, TGOLN2, TIMM17A, TM9SF1, TMEM107, TMEM205, TMEM245, TMSB10, TMX1, TNFRSF18, TNFSF10, TNFSF9, TOMM22, TOP2B, TPI1, TRAPPC1, TRAPPC10, TRAPPC6A, TSPO, TTC19, TXNDC9, UCP2, UFC1, UQCRC1, VDAC3, WDR54, XAF1, YBX3, YWHAB, ZBTB20, ZNF683, ZNF90

Column: 41598_2025_27296_MOESM1_ESM.xlsx-Supplmentary_Table_3-Unnamed_5
Genes (191): ABLIM1, ADRM1, AHCY, AHNAK, AIM2, ANKZF1, ANXA2R, APLP2, APOBEC3H, APOC1, APOL6, ARF5, ATRAID, AUTS2, BAD, BBX, BEST1, BIN1, BIRC3, BNIP3L, C12orf57, C1orf56, C9orf78, CARD16, CASP1, CCL3, CCL5, CD3E, CD74, CHD3, CHLSN, CHORDC1, CISD3, CNIH4, COX7B, CRELD2, CRIP1, CRYL1, CTSW, CXCL16, CYBA, DDAH2, DEF6, DPM1, DUSP4, DYNLRB1, ECHDC2, EIF6, FCGRT, FKBP1C, FKBP3, FTH1, FTL, FYN, GADD45B, GALNT1, GALNT11, GAPDH, GBP5, GGA1, GLIPR2, GNAS, GSR, GTF2A2, GTF3A, GZMA, GZMH, HACD3, HNRNPA1L3, HSPA1A, HSPH1, HTATIP2, IDH3G, IFI30, IFNG, IFRD1, IQGAP2, ITGAE, JUN, KLRD1, LAGE3, LAP3, LAPTM4A, LASP1, LIME1, LSM6, LY6E, LYSMD2, MAP1LC3A, MAPRE2, MATK, MBD2, MOSPD3, MRPL13, MTRFR, MX1, MYDGF, MYLIP, NAA38, NCF4, NCK2, NCOR1, NDUFA1, NDUFA6, NDUFB6, NFATC2, NICOL1, NKG7, NR4A2, OAS2, PCM1, PDE3B, PILRA, PILRB, PMEPA1, POLR2J, POLR2K, POLR2L, POLR3E, PPDPF, PPIH, PPP1R18, PQBP1, PRDX5, PRR5L, PSMA7, PSMB1, PSMD7, PSMD9, REXO2, RGL4, RHOB, RNASEK, ROMO1, RPL22L1, RPS21, RPS4Y1, S100A9, SAMHD1, SATB1, SDF2L1, SEC11C, SEC61B, SIRAL2, SIRPG, SLA2, SLAMF7, SLC16A7, SLC25A45, SLC25A5, SNRPD1, SNRPE, SNRPN, SP100, SPP1, SRI, SRPRA, SSBP1, ST6GAL1, STARD3NL, STAU1, STIP1, STRAP, SUSD3, SYTL1, TGFB1, THRAP3, TIGIT, TMEM107, TMEM205, TMEM243, TNF, TNFRSF1B, TNFSF9, TPD52L2, TRAF4, TRAPPC6A, TTC19, TXNDC9, TXNL1, UGP2, WDR54, XAF1, XCL2, YPEL5, YWHAB, ZBTB38, ZC3H12D, ZGPAT, ZNF428, ZNF683

Column: 41598_2025_27296_MOESM1_ESM.xlsx-Supplmentary_Table_3-Unnamed_6
Genes (176): ABHD14B, ABRACL, ACTB, ACTR3, ADD1, AHNAK, ANAPC10, AP2M1, ARF5, ARL4C, ARPC5L, ASH1L, ATP1B3, BTF3, BTG2, C11orf58, C1orf56, CAPZB, CCND2, CCNH, CCT6A, CD52, CD79A, CD99, CDC123, CDKN2A, CHCHD5, CHMP5, CHORDC1, CIRBP, CKS2, CMSS1, COQ9, COX16, COX6C, CRIP1, CST3, CYFIP2, DCTN6, DDB2, DNAJB11, DPM1, DUSP4, EID1, EIF3I, EML4, ENO1, ESD, EVL, FCGRT, FTL, GAPDH, GBP5, GMFG, GNAS, GSR, HACD3, HDAC7, HDGF, HEXIM1, HSPH1, IDH2, IDI1, IFI27, IFI6, IFRD1, ISCU, ITGAL, ITGB2, JOSD1, KIAA0319L, KLF2, LAP3, LEPROTL1, LSM2, LUC7L, LY6E, MAGOH, MATK, MATR3, METTL23, MIEN1, MKNK2, MPHOSPH8, MRPL13, MRPL18, MRPL47, MRPS34, MRPS6, MYL12A, MYLIP, NAA50, NCDN, NCR3, NDUFA2, NDUFA7, NDUFB5, NICOL1, NME2, NRDC, NUDT16L1, NUDT5, PCM1, PFKFB3, PGK1, PHF5A, PKM, PNPLA2, POLD4, POLR3E, PPIB, PPP1R18, PRELID1, PREX1, PSMA4, PSMA7, PSMB1, PSMB2, PSME1, PTEN, PTP4A2, PTTG1, RAB5C, RANBP1, REEP5, RHOB, RHOH, RPS27L, RUNX3, SARAF, SERPINB1, SERPINB6, SH3BGRL3, SIGIRR, SKAP1, SKP1, SLC25A5, SLC7A5, SMARCB1, SMC4, SMDT1, SNRPD1, SNRPE, SNRPG, SNX3, SS18L2, STAT5B, STMN1, SUMO3, SUSD3, SYTL1, TAP1, TEX264, TMBIM4, TMEM183A, TMSB10, TPD52L2, TPI1, TTC19, TUSC2, TVP23B, TXNDC15, TXNIP, U2AF1L4, UBE2S, UGP2, UQCRH, UQCRHL, VAMP2, VDAC2, YBX1, YBX3, YPEL5, ZBTB7A, ZCCHC17, ZNHIT3
